Gene lists read by software from the paper's tables and supplementary files (Rummagene). Names were converted to human gene symbols, whatever the organism studied; row order is not kept.

Genes (8): CTDSP2, CTDSPL, DMP1, DSPP, FAM20C, PBRM1, PSEN1, PSEN2
Column: vaccines-10-01913.pdf-2-Item

Paper: PMC9695165
